Paper: PMC4514713
Source: Rummagene, which extracts columns of genes from supplementary tables. Genes are given as human symbols even where the study used another organism, and not in the table's order.

Column: pone.0133328.pdf-2-JAK3
Genes (5): MAPK1, TRAF3, MAPK8, STAT6, TOLLIP
